Paper: PMC8851380 (part 1 of 2)
Source: Rummagene, which extracts columns of genes from supplementary tables. Genes are given as human symbols even where the study used another organism, and not in the table's order.

Column: mmc2.xlsx-S3-Unnamed_2
Genes (506): ABCB4, ABCC4, ABCG2, ABHD2, ABT1, ACACB, ACTG2, ADARB1, ADCY1, ADCYAP1, ADGRE1, ADH1B, AGR2, AHI1, AKT3, ALDH1B1, ALPL, ANK1, ANOS1, ANP32B, APBA2, APBB2, APOD, APOE, APOL3, AQP3, ARHGAP8, ASF1A, ASPSCR1, ATF2, ATG7, ATM, ATP9A, B3GAT1, BACH2, BAMBI, BATF, BCAT1, BCL11A, BCL11B, BCL2, BIRC5, BLK, BLNK, BLVRB, BMP4, BMP7, BORA, BST1, BST2, BTG3, C1R, CALB2, CALD1, CAMLG, CASP8, CAT, CAV1, CCL1, CCL13, CCL17, CCL22, CCL4, CCL7, CCND1, CCR2, CCR3, CCR9, CD101, CD160, CD163, CD19, CD1A, CD1B, CD1C, CD1E, CD2, CD209, CD28, CD38, CD3D, CD3E, CD3G, CD6, CD70, CD72, CD84, CD8A, CD93, CD96, CDC14A, CDC25C, CDC5L, CDC7, CDH17, CDH5, CDK16, CDK5R1, CDKN2AIP, CEACAM3, CEACAM5, CEACAM8, CENPF, CEP68, CH25H, CHGB, CHI3L1, CHI3L2, CHIT1, CLC, CLEC10A, CLEC5A, CMA1, COCH, COL3A1, COL8A2, COLEC12, CPA3, CR2, CREBZF, CRISPLD2, CSF1R, CSF2, CSF3R, CTLA4, CTNS, CTSG, CTSK, CTSW, CXCL13, CXCL5, CXCR2, CXCR5, CXCR6, CYBB, CYLD, CYP4F3, CYSLTR2, DCN, DCSTAMP, DDX17, DDX50, DEFA5, DGKI, DHFR, DHRS2, DNAJB1, DNASE2B, DOCK9, DOK5, DPP4, DTNB, DUSP2, DUSP4, DUSP5, DYSF, EBI3, EEF1A2, EGFL6, ELANE, ELAPOR1, EMP1, EVI5, EWSR1, EZR, F12, F13A1, FABP4, FAM111A, FBLN1, FCAR, FCGR3B, FCRL2, FDX1, FEZ1, FGF18, FGF3, FKBP4, FLI1, FLT3LG, FN1, FOXJ1, FOXP3, FPR1, FPR2, FRYL, FUT5, FXYD3, FYB1, FZD2, FZR1, G0S2, GADD45A, GALC, GATA2, GATA3, GDPD5, GLDC, GM2A, GNA11, GNG12, GNG7, GNLY, GOLGA8A, GPC4, GSTA4, GSTT1, GTF3C1, GUCA1A, GZMA, GZMB, GZMH, GZMM, H1-2, H4C12, HAUS3, HBEGF, HDC, HELLS, HEPH, HES1, HEY1, HLA-DOB, HNRNPH1, HPGD, HPSE, HRH4, HS3ST2, HSD11B1, ICA1, ICOS, IDO1, IFNG, IFT38, IGFBP5, IGFBP7, IL12RB2, IL17A, IL17RA, IL21R, IL22, IL26, IL3RA, IL5RA, INHBB, ITGB4, ITM2A, JAG2, KAT6A, KBTBD11, KCNH2, KCNJ15, KCNK5, KIR2DL3, KIR2DS1, KIR2DS2, KIR2DS5, KIR3DL1, KIR3DL3, KIR3DS1, KIT, KLF12, KLF9, KLK6, KLRB1, KLRD1, KLRF1, KMT2A, KRT13, KRT20, KRT5, LAIR2, LAMA4, LAMP3, LCK, LDB3, LDLRAD4, LEPROTL1, LGALS4, LILRB2, LIMA1, LIME1, LMAN2L, LRBA, LRFN4, LRP8, LRRN3, LTA, LTK, MADD, MAF, MAGEH1, MAOB, MAP3K1, MAPRE3, MARCO, MB, MCM3AP, ME1, MEF2C, MEFV, MFAP2, MGAM, MGP, MICAL2, MICAL3, MLPH, MME, MMP12, MPO, MPPED1, MRC2, MRTFB, MS4A1, MS4A2, MS4A4A, MS4A6A, MSR1, MUC3B, MYH11, MYLK, MYO15B, MYO6, MYO7A, NAP1L4, NCALD, NCOR2, NCR1, NEFL, NEIL3, NFATC3, NFATC4, NFIB, NKG7, NPR1, NR0B1, NTSR1, NUDT9, NUP107, OAS3, OSBPL10, PASK, PCM1, PCNX1, PCOLCE2, PDCD1, PDLIM4, PDPN, PF4, PHC3, PHEX, PHF10, PLA2G6, PLPP3, PMCH, PMEPA1, PNOC, POLR2J2, POMT1, PPARG, PPFIBP2, PPM1H, PPP1R2, PPP2R5C, PREP, PRF1, PRG2, PRKCQ, PRR5, PRX, PSMD4, PTGDR2, PTGDS, PTGIS, PTGS1, PTPN13, PVALB, QRSL1, RAI14, RAP1GAP, RBM3, RBP1, RCOR3, REPS1, RGS5, RHOD, RNASE2, RORA, RORC, RPA1, RPP25, RPP38, RRAD, RRP12, RUNX3, S100A12, S100A2, S100A3, S1PR5, SCARB2, SCG2, SCG5, SCN3A, SEC24C, SF1, SGCB, SGMS1, SH2D1A, SH3TC1, SIAH1, SIGIRR, SIGLEC5, SIGLEC6, SIRPG, SKAP1, SLC15A2, SLC16A7, SLC18A2, SLC1A5, SLC22A4, SLC24A3, SLC25A12, SLC25A37, SLC27A5, SLC30A5, SLC39A14, SLC6A8, SLC7A10, SLC7A6, SLC7A8, SMAD1, SMAD2, SMPD3, SNRPD1, SPARCL1, SPIB, SRSF10, SRSF7, ST8SIA1, STK39, STRA6, STX16, SULT1C2, SYNGR3, SYNJ1, SYT17, TACSTD2, TAGLN, TAL1, TBC1D5, TBCC, TBCD, TBXA2R, TCL1A, TCTN2, TEAD4, TECPR2, TGIF1, THADA, THBS1, THBS4, THUMPD1, TIMM8A, TINAGL1, TIPARP, TKTL1, TLE5, TMC6, TMEM259, TNFRSF10C, TNFRSF17, TOX, TPM1, TPSAB1, TPSB2, TRAF3IP3, TRAPPC9, TRAT1, TRIM29, TRMO, TSC22D3, TSHR, TSPAN8, TXK, UBE2L3, USP9Y, VAMP2, VASH1, VEGFC, VSNL1, VWA5A, WASL, WDHD1, XCL1, YME1L1, ZBTB16, ZBTB32, ZEB1, ZFP36L2, ZNF205, ZNF22, ZNF528, ZNF609, ZNF747, ZNF764, ZNF91

Column: mmc2.xlsx-S6-Table_S6_Differentially_expressed_genes_of_TIME_clusters_in_TCGA-LUAD_cohort
Genes (1214): A2M, ABCA6, ABCA8, ABCA9, ABCB6, ABCC2, ABCD2, ABI3, ABI3BP, ACAP1, ACKR1, ACP5, ACSM5, ADA2, ADAM19, ADAMDEC1, ADAMTS8, ADAMTSL4, ADGRE1, ADGRE5, ADGRF1, ADGRG5, ADH1B, ADPRHL1, ADRA2A, ADRB2, AGAP2, AGER, AGTR2, AIF1, AIM2, AKAP14, AKNA, AKR1B10, AKR1B15, AKR1C1, AKR1C2, AKR1C3, AKR7A3, ALDH1A3, ALDH3A1, ALOX5, ALOX5AP, ALPL, AMBP, AMPD1, ANK2, ANKRD22, ANKRD33B, ANKRD44, ANOS1, ANXA6, AOAH, AOC3, AP1S2, APBB1IP, APOBEC3C, APOBEC3G, APOBEC3H, APOBR, APOC1, APOC2, APOE, APOL3, APOL4, APOL6, AQP1, AQP4, AQP9, AREG, ARHGAP15, ARHGAP25, ARHGAP30, ARHGAP31, ARHGAP9, ARHGDIB, ARHGEF6, ARRDC5, ARSH, ART4, ARTN, ASB2, ASPNAT, ATP13A4, ATP6V0A4, ATP6V0D2, ATP6V1B1, ATP6V1C2, ATP8B4, AUNIP, AXL, B2M, B4GALNT4, BANK1, BARX1, BCL11B, BCL2A1, BCL2L10, BFSP1, BHLHE22, BHLHE41, BIN2, BIRC3, BLK, BMP3, BPIFA2, BRINP1, BTK, BTLA, BTN3A1, BTN3A2, BTN3A3, C1QA, C1QB, C1QC, C1QTNF7, C1R, C1S, C2CD4D, C3, C3AR1, C4B, C4BPA, C5AR1, C6, C7, CABYR, CACNG6, CADM3, CALHM6, CAMK4, CARD11, CARD14, CARD16, CARMIL2, CASP1, CASP5, CASQ2, CASS4, CAV1, CBARP, CBFA2T3, CBX2, CCBE1, CCDC150, CCDC170, CCDC183, CCDC69, CCDC80, CCDC87, CCL13, CCL14, CCL17, CCL18, CCL19, CCL2, CCL21, CCL22, CCL23, CCL3, CCL3L3, CCL4, CCL4L2, CCL5, CCL8, CCNA1, CCND2, CCR1, CCR2, CCR4, CCR5, CCR7, CCR8, CCRL2, CD101, CD14, CD163, CD180, CD19, CD1A, CD1B, CD1C, CD1D, CD1E, CD2, CD200R1, CD209, CD22, CD226, CD244, CD247, CD27, CD274, CD28, CD300A, CD300C, CD300LF, CD33, CD36, CD37, CD38, CD3D, CD3E, CD3G, CD4, CD40, CD40LG, CD44, CD48, CD5, CD52, CD53, CD6, CD69, CD7, CD70, CD72, CD74, CD79A, CD79B, CD80, CD83, CD84, CD86, CD8A, CD8B, CD93, CD96, CDC45, CDH11, CDH23, CDHR4, CEACAM21, CEACAM4, CELF2, CENPA, CERKL, CFP, CFTR, CGREF1, CH25H, CHI3L1, CHI3L2, CHIT1, CHRDL1, CHRNA5, CIBAR2, CIITA, CILP, CKMT1A, CKMT1B, CLDN18, CLDN2, CLDN6, CLEC10A, CLEC12A, CLEC17A, CLEC2B, CLEC2D, CLEC4A, CLEC4D, CLEC4E, CLEC4F, CLEC4G, CLEC5A, CLEC6A, CLEC7A, CLGN, CLIC2, CLIC5, CLNK, CLPSL2, CMKLR1, CNFN, CNR1, COL14A1, COL6A2, COL6A3, COL6A5, COL6A6, COLEC12, CORO1A, COTL1, CPA3, CPED1, CPNE5, CPS1, CPVL, CR1, CR2, CRABP1, CRLF2, CRTAC1, CRTAM, CRYBG1, CSF1, CSF1R, CSF2, CSF2RA, CSF2RB, CSF3R, CST6, CST7, CT83, CTLA4, CTSE, CTSG, CTSH, CTSK, CTSS, CTSV, CTSW, CX3CL1, CX3CR1, CXCL10, CXCL11, CXCL12, CXCL13, CXCL14, CXCL6, CXCL9, CXCR3, CXCR4, CXCR6, CYBB, CYP1B1, CYP27A1, CYP4F11, CYRIA, CYSLTR1, CYSLTR2, CYTH4, CYTIP, DAB2, DAPP1, DBH, DCN, DCSTAMP, DDC, DDO, DDR2, DERL3, DES, DHRS9, DKK2, DLL3, DLX4, DMBT1, DNA2, DNAI2, DNAJC5B, DNASE1L3, DNASE2B, DOCK10, DOCK11, DOCK2, DOCK8, DOK2, DOK3, DPEP2, DPP4, DPT, DPYD, DSE, DTHD1, DUSP2, DUSP9, EBI3, ECE2, EFNA2, EFNA3, EGFL6, EGR2, EGR3, ELL3, EMILIN1, EMILIN2, EMP3, ENO3, ENPP2, ENTPD2, ENTPD8, EOMES, EPB41L2, EPHB6, EPN3, EPSTI1, ERAP2, ERCC6L, EREG, ETS1, ETV7, EVI2A, EVI2B, EVL, EXO1, EXOC3L4, F13A1, FABP4, FAM107A, FAM20A, FAM216B, FAM222A, FAM78A, FAS, FASLG, FAT4, FBLN1, FCER1A, FCER1G, FCER2, FCGBP, FCGR1A, FCGR2A, FCGR2B, FCGR3A, FCMR, FCN1, FCN3, FCRL1, FCRL2, FCRL3, FCRL5, FCRL6, FCRLA, FDCSP, FERMT3, FGA, FGB, FGD2, FGD3, FGD5, FGF2, FGF7, FGG, FGL1, FGL2, FGR, FHL1, FLI1, FLT3, FMNL1, FMNL3, FMO2, FNBP1, FOLR2, FOSB, FOXA3, FOXP3, FPR1, FPR2, FPR3, FREM1, FUT7, FXYD4, FYB1, FYN, FZD9, GAB3, GAL, GAPT, GAS6, GAS7, GBP1, GBP2, GBP4, GBP5, GBP6, GDF10, GDF5, GFI1, GFRA1, GGTLC1, GIMAP1, GIMAP2, GIMAP4, GIMAP5, GIMAP6, GIMAP7, GIMAP8, GLB1L3, GLIPR1, GLIPR2, GLTPD2, GMFG, GNG2, GNGT1, GNGT2, GNLY, GPA33, GPC2, GPM6A, GPNMB, GPR132, GPR141, GPR15, GPR171, GPR174, GPR18, GPR183, GPR25, GPR34, GPR65, GPR68, GPR82, GPR84, GPRIN3, GPSM3, GPT, GPX2, GRAP2, GRHL3, GRTP1, GYG2, GYPC, GZMA, GZMB, GZMH, GZMK, GZMM, H2AC13, H2AC17, H2BC13, H2BC15, H2BC17, H3C10, H4C12, H4C8, HAL, HAMP, HAPLN3, HAVCR2, HBB, HCK, HCLS1, HCST, HDC, HES6, HGD, HGF, HHIP, HHIPL2, HHLA2, HIVEP3, HK3, HLA-B, HLA-C, HLA-DMA, HLA-DMB, HLA-DOA, HLA-DOB, HLA-DPA1, HLA-DPB1, HLA-DQA1, HLA-DQA2, HLA-DQB1, HLA-DQB2, HLA-DRA, HLA-DRB1, HLA-DRB5, HLA-E, HLA-F, HLF, HMCN1, HOXA10, HOXC10, HOXC8, HPDL, HPGDS, HS3ST2, HS3ST3B1, HSD11B1, HSF2BP, HTRA4, HVCN1, ICAM1, ICAM3, ICOS, IDO1, IFFO1, IFI16, IFI27, IFI44L, IFIT3, IFNG, IGLL1, IGLL5, IGSF6, IKZF1, IKZF3, IL10, IL10RA, IL12RB1, IL13RA2, IL15, IL15RA, IL16, IL18BP, IL18R1, IL18RAP, IL1B, IL21R, IL22RA2, IL24, IL2RA, IL2RB, IL2RG, IL32, IL33, IL33R, IL37, IL4I1, IL5RA, IL7R, IL9R, INHA, INMT, INPP5D, IQGAP2, IRAG2, IRAK3, IRF1, IRF4, IRF8, IRX2, ISLR, ITGA4, ITGA8, ITGAL, ITGAM, ITGAX, ITGB2, ITGB7, ITIH5, ITK, ITM2A, IVL, JAK2, JAK3, JAML, JCHAIN, KBTBD8, KCNA3, KCNAB2, KCNG3, KCNJ10, KCNJ11, KCNJ15, KCNJ5, KCNK13, KCNMA1, KCTD12, KIAA0319, KIAA1549, KIR2DL4, KLHDC7B, KLHL6, KLK12, KLRB1, KLRC1, KLRD1, KLRK1, KRT5, KRT81, KRTAP4-1, KRTAP5-1, LAG3, LAIR1, LAMA2, LAMP3, LAPTM5, LAT2, LAX1, LCK, LCP1, LCP2, LDLRAD4, LGALS2, LGALS7B, LGALS9, LGI3, LGSN, LHFPL2, LILRA1, LILRA4, LILRA6, LILRB1, LILRB2, LILRB3, LILRB4, LILRB5, LIMD2, LIPA, LPXN, LRRC18, LRRC25, LRRC26, LRRC8C, LRRK2, LRRN3, LRRN4, LSAMP, LSP1, LST1, LTA, LTB, LTBP2, LTF, LUM, LY86, LY9, LYZ, MAB21L3, MACROD2, MAF, MAFB, MAL, MAMDC2, MAN1A1, MAOB, MAP1LC3C, MAP4K1, MARCO, MAST1, MATK, MCEMP1, MCM10, MCOLN2, MEF2C, MEI1, MEOX1, MESP1, MEX3A, MFAP4, MFNG, MGP, MILR1, MMP12, MMP19, MMP2, MMP25, MMP28, MMP3, MMP7, MMP9, MMRN1, MNDA, MOXD1, MPEG1, MPP1, MRC1, MS4A1, MS4A14, MS4A15, MS4A2, MS4A4A, MS4A4E, MS4A6A, MS4A7, MS4A8, MSC, MSI1, MSMB, MSR1, MUC5AC, MYBPC2, MYBPH, MYCN, MYH11, MYLK, MYO1F, MYO1G, MZB1, N4BP2L1, NAPSA, NAV3, NCF1, NCF2, NCF4, NCKAP1L, NCR3, NEIL3, NEK2, NELL2, NFAM1, NFATC2, NKG7, NLRC3, NLRC4, NLRC5, NLRP1, NLRP3, NMB, NME1-NME2, NMU, NOTUM, NPL, NPW, NRROS, NRTN, NT5M, NTS, NUF2, NUGGC, OAS2, OGDHL, OGN, OIP5, OLFM1, OLR1, OMG, OMP, ORC1, OSCAR, OSGIN1, OTX1, OVOL2, P2RX1, P2RX5, P2RX7, P2RY10, P2RY12, P2RY13, P2RY14, P2RY8, PAG1, PANK1, PAPLN, PARP15, PARVG, PATL2, PAX5, PBK, PDCD1, PDCD1LG2, PDE4B, PDE6G, PDPN, PEBP4, PECAM1, PI16, PIEZO2, PIGR, PIK3AP1, PIK3CD, PIK3CG, PIK3R5, PIK3R6, PILRA, PIM2, PIMREG, PIR, PITX2, PKNOX2, PLA2G2A, PLA2G2D, PLA2G4A, PLA2G4C, PLA2G7, PLAAT4, PLAU, PLCB2, PLCG2, PLD4, PLEK, PLEKHO1, PLEKHO2, PLXDC2, PLXNC1, PMF1-BGLAP, PMP22, PNOC, PODXL2, POU2AF1, POU2F2, PPP1R16B, PPP2R2C, PRAM1, PRAME, PRDM1, PRELP, PREX1, PRF1, PRG4, PRKCB, PRKCQ, PRR19, PRSS2, PSMB9, PSTPIP1, PTAFR, PTCRA, PTGDR, PTGDS, PTGER2, PTGER4, PTGFR, PTGIS, PTGS1, PTK2B, PTPN22, PTPN7, PTPRC, PTPRO, PVALB, PYHIN1, RAB26, RAB37, RAB3B, RAC2, RAC3, RARRES1, RARRES2, RASAL3, RASGRF1, RASGRP2, RASGRP4, RASL10B, RASSF2, RASSF4, RASSF5, RBBP8NL, RCOR2, RCSD1, RETN, RGS1, RGS18, RHBDL1, RHBG, RHOH, RHOV, RIC3, RIPOR2, RIPPLY3, RNASE6, RNF186, ROS1, RPS4Y1, RRAD, RSPO2, RSPO4, RTN1, RUBCNL, RUFY4, RUMY4, RUNX3, RXRG, S100B, S100P, S1PR1, S1PR4, SAA1, SAA2, SAA2-SAA4, SAA4, SACK1F, SAMD9, SAMD9L, SAMHD1, SAMSN1, SASH3, SAXO5, SCARA5, SCGB1A1, SCGB3A1, SCIMP, SCML2, SCML4, SCN1A, SCN2B, SCN7A, SCTR, SELL, SELP, SELPLG, SERPINA1, SERPINB5, SERPINB9, SERPIND1, SERPINF1, SERPING1, SFRP5, SFTPA1, SFTPA2, SFTPC, SFTPD, SGCA, SH2B3, SH2D1A, SH2D3C, SHISA3, SHISAL2A, SIGLEC1, SIGLEC10, SIGLEC11, SIGLEC14, SIGLEC6, SIGLEC7, SIGLEC8, SIGLEC9, SIM2, SIRPA, SIRPB1, SIRPB2, SIRPG, SIT1, SIX2, SKA1, SKAP1, SLA, SLA2, SLAMF1, SLAMF6, SLAMF7, SLAMF8, SLC10A4, SLC15A1, SLC15A3, SLC16A14, SLC1A3, SLC1A7, SLC28A3, SLC2A5, SLC34A2, SLC37A2, SLC44A5, SLC5A8, SLC6A20, SLC7A11, SLC7A7, SLC8A1, SLC9A9, SLCO2B1, SLFN12L, SLIT2, SLIT3, SMKR1, SMOC1, SNX10, SNX20, SOCS1, SOX15, SOX2, SP140, SPAG6, SPARCL1, SPI1, SPIB, SPINK4, SPN, SPOCK2, SPON1, SPRR1B, SRGN, SRMS, SRXN1, ST8SIA1, ST8SIA4, STAB1, STAC, STAP1, STARD8, STAT1, STAT4, STAT5A, STK10, STX11, SUCNR1, SUSD3, SVEP1, SVOPL, SYCE3, SYNDIG1L, SYNE1, SYNE3, SYNGR4, SYNPO2, SYT7, TAGAP, TAP1, TBC1D10C, TBX21, TCF21, TCF4, TCL1A, TDO2, TDRD5, TDRD6, TEKT1, TENT5C, TESMIN, TESPA1, TET1, TFEC, TFF1, TGFBI, TGM2, THEMIS, THEMIS2, TICRR, TIFAB, TIGD3, TIGIT, TIMD4, TIPE2, TLR10, TLR2, TLR4, TLR7, TLR8, TM6SF1, TMC8, TMEM100, TMEM119, TMEM145, TMEM150B, TMEM156, TMEM176B, TMEM236, TMEM255A, TMEM278, TMEM52, TMEM52B, TMEM59L, TMIGD2, TMIGD3, TMT1A, TNC, TNF, TNFAIP2, TNFAIP3, TNFAIP8, TNFRSF13B, TNFRSF13C, TNFRSF14, TNFRSF17, TNFRSF1B, TNFRSF8, TNFRSF9, TNFSF10, TNFSF13B, TNFSF14, TNFSF8, TNIP3, TNXB, TP63, TPSAB1, TPSB2, TPSD1, TRABD2A, TRAF1, TRAF3IP3, TRANK1, TRAT1, TREM2, TREML1, TREML2, TRIM22, TRPV2, TSACC, TSPAN32, TXLNB, TXNIP, TYROBP, UBA7, UBASH3A, UBASH3B, UBD, UBE2L6, UBE2T, UCHL1, UGDH, VAV1, VAX2, VCAM1, VEGFD, VIM, VNN1, VNN2, VPREB3, VPS37D, VSIG1, VSIG4, VSIR, VWA3A, VWF, WARS1, WAS, WDFY4, WDR38, WDR72, WIPF1, WNK2, WNT10A, WNT7A, XAF1, XCL2, XCR1, XPNPEP2, YBX2, ZAP70, ZBED2, ZBP1, ZBTB12, ZBTB32, ZC3H12D, ZEB2, ZNF366, ZNF385B, ZNF683, ZNF695, ZNF831, ZP3, ZYG11A

Column: mmc2.xlsx-S6-Unnamed_8
Genes (206): ABCD2, ACAP1, ADAMDEC1, AIM2, AMBP, AOAH, AQP5, AQP7, ARL14, ARX, BARX1, BLK, BPIFA2, BPIFB2, C1QA, C1QB, C1QC, CACNA1D, CALHM6, CCL11, CCL18, CCL19, CCL21, CCL4, CCL4L2, CCL5, CCL8, CCR5, CCR7, CD19, CD2, CD247, CD27, CD274, CD3D, CD3E, CD3G, CD48, CD6, CD69, CD7, CD70, CD79A, CD79B, CD8A, CD8B, CD96, CDA, CHIA, CIT, CLEC10A, CLEC12A, CLEC17A, CLEC6A, CLIC6, CNGA3, CRLF1, CRTAM, CRYM, CST7, CTLA4, CTSW, CXCL10, CXCL11, CXCL13, CXCL9, CXCR3, CXCR6, DACT2, DPP10, DTHD1, ELAPOR1, EOMES, EREG, FASLG, FCER2, FCRL1, FCRL3, FCRL5, FCRLA, FDCSP, FEZF1, FGB, FGG, FGL1, FREM2, FUT6, FYB1, GBP1, GBP4, GBP5, GBP6, GJB1, GNLY, GPR15, GPR171, GPR174, GPR18, GPR87, GZMA, GZMB, GZMH, GZMK, HABP2, HAPLN3, HCAR1, HSD11B1, ICOS, IDO1, IFNG, IL12RB1, IL21R, IL2RB, IL2RG, IL4I1, IL7R, IL9R, INHA, IRF4, ITGAL, ITK, IYD, KCNJ10, KIR2DL4, KLRC1, KLRD1, KLRK1, KRT14, KRT5, KRT6A, LAG3, LCK, LGSN, LILRB4, LRAT, LRRC26, LRRC31, LTA, LYZ, MAP4K1, MMP12, MMP9, MS4A1, MUC3A, NALF2, NCR3, NKG7, P2RX5, P2RY10, PAX5, PDCD1, PDCD1LG2, PGC, PITX2, PLA2G2D, PLEK, PLPPR1, PRF1, PRODH, PTGDS, PTPN7, PTPRC, PYHIN1, RAP1GAP, RASAL3, SAA1, SAA2, SAA2-SAA4, SCML4, SH2D1A, SIGLEC10, SIRPG, SIT1, SLA2, SLAMF1, SLAMF6, SLAMF7, SLAMF8, SLC26A9, SLC44A5, SMIM31, SP140, SPIB, SPP2, ST6GALNAC1, TBC1D10C, TBX21, TCL1A, THEMIS, TIFAB, TIGIT, TLR8, TM4SF4, TMEM59L, TNFRSF9, TRAF3IP3, TRAT1, UBASH3A, UBD, WDR72, WNT7A, XCL2, ZAP70, ZBED2, ZNF683, ZNF831

Column: mmc2.xlsx-S6-Unnamed_16
Genes (921): A2M, AADAC, ABCA13, ABCA3, ABCA6, ABCA8, ABCC2, ABCD2, ABI3BP, ACADL, ACHE, ACKR1, ACSL5, ACSM5, ADA2, ADAMDEC1, ADAMTS8, ADGRE1, ADGRF1, ADGRF4, ADGRF5, ADH1B, ADORA1, ADRA2A, ADRB2, AFF3, AGER, AGMAT, AGR3, AGTR2, AIF1, AIM2, AKR1B10, AKR1B15, AKR1C2, ALDH3A1, ALOX15B, ALOX5, ALOX5AP, ALPL, AMPD1, ANKDD1B, ANKFN1, ANKLE1, ANKRD44, ANLN, ANO5, ANOS1, AOAH, AOC3, APBB1IP, APOC1, APOD, APOH, APOL3, AQP1, AQP3, AQP4, AQP5, ARHGAP11A, ARHGAP15, ARHGAP30, ARHGAP31, ARHGAP40, ARHGAP9, ARHGDIB, ARHGEF6, ART4, ARTN, ASPM, ASPNAT, ATP10B, ATP13A4, ATP1A2, AUNIP, AURKA, AURKB, B3GALT2, B3GAT1, B4GALNT4, BAAT, BCL11B, BCL2L10, BIN2, BIRC5, BLK, BLM, BMP3, BMP5, BOLA2B, BRINP1, BTG2, BTK, BTLA, BUB1, BUB1B, C1QA, C1QB, C1QC, C1QTNF12, C1QTNF7, C3, C3AR1, C4A, C4B, C4BPA, C4BPB, C6, C7, C8B, CA3, CABYR, CACNA2D2, CADM3, CAMK2N2, CAPN3, CAPN8, CARD14, CASS4, CBX2, CCDC150, CCDC170, CCL13, CCL14, CCL17, CCL18, CCL19, CCL23, CCNA2, CCNB1, CCNB2, CCR2, CCR4, CCR5, CCR7, CD14, CD163, CD180, CD19, CD1A, CD1B, CD1C, CD1E, CD2, CD207, CD22, CD27, CD28, CD300LF, CD33, CD37, CD3E, CD4, CD40LG, CD48, CD5, CD52, CD53, CD6, CD69, CD74, CD79A, CD79B, CD83, CD84, CD86, CD96, CDC20, CDC25A, CDC25C, CDC45, CDC6, CDCA2, CDCA3, CDCA5, CDCA8, CDK1, CDKL2, CDKN3, CDT1, CEACAM21, CEACAM4, CEACAM6, CELF2, CENPA, CENPE, CENPF, CENPM, CENPW, CEP55, CFAP221, CFAP91, CFTR, CGREF1, CH25H, CHI3L1, CHI3L2, CHIA, CHIT1, CHRDL1, CHRNA5, CIBAR2, CIITA, CKAP2L, CLDN18, CLDN2, CLDN6, CLEC10A, CLEC12A, CLEC17A, CLEC4F, CLEC5A, CLEC6A, CLEC7A, CLIC5, CLIC6, CLNK, CMKLR1, CNR1, COL14A1, COL21A1, COL4A3, COL6A5, COL6A6, COLEC12, CORO1A, CPA3, CPAMD8, CPB2, CPED1, CPS1, CPVL, CR1, CRTAC1, CRYBG2, CRYM, CSF1R, CSF2RA, CSF2RB, CSF3R, CT83, CTSE, CTSG, CTSH, CTSS, CTSV, CX3CL1, CX3CR1, CXCL13, CXCL14, CXCL17, CXCL2, CXCL9, CYBB, CYFIP2, CYP27A1, CYP4B1, CYP4F11, CYP4X1, CYSLTR1, CYTH4, CYTIP, DCN, DCSTAMP, DEPDC1, DEPDC1B, DES, DIAPH3, DLC1, DLGAP5, DLL3, DMBT1, DNAI2, DNAJC5B, DNASE1L3, DNASE2B, DNMT3B, DOCK10, DOCK2, DOCK8, DOK2, DPEP2, DPP10, DPP4, DPYD, DRAM1, DSCC1, DTHD1, DUOX1, DUSP9, E2F7, ECE2, EFNA2, EFNA3, EIF4EBP1, ELFN2, ELN, EME1, ENPP3, ENTREP1, EPHA3, ERBB4, ERCC6L, ESCO2, ESPL1, ESR1, EVI2A, EVI2B, EXO1, EXOC3L4, F12, F13A1, FAIM2, FAM107A, FAM20A, FAM216B, FAM222A, FAT4, FCER1A, FCER1G, FCER2, FCGBP, FCGR2A, FCGR2B, FCGR3A, FCMR, FCN1, FCRL1, FCRL2, FCRL3, FCRL5, FCRLA, FDCSP, FERMT3, FEZF1, FGD2, FGL2, FGR, FLI1, FLT3, FMO2, FMO5, FNIP2, FOLR2, FOSB, FOXM1, FPR1, FPR3, FREM1, FXYD4, FYB1, FYB2, FZD9, GAB3, GAL, GALNT17, GAPT, GAS2L2, GAS7, GBP5, GDF10, GFRA1, GFRA3, GGTLC1, GIMAP5, GINS2, GINS4, GJB1, GKN2, GLB1L3, GLDN, GNG4, GNGT1, GPA33, GPC2, GPC4, GPM6A, GPNMB, GPR174, GPR183, GPR34, GPR65, GPR82, GPSM3, GPX2, GTSE1, GZMK, H1-4, H2AC17, H2AC7, H2AC8, H2BC11, H2BC17, H3C4, H4C4, HABP2, HAS3, HAVCR2, HCK, HCLS1, HDC, HHIP, HHIPL2, HHLA2, HJURP, HK3, HLA-B, HLA-DMA, HLA-DMB, HLA-DOA, HLA-DOB, HLA-DPA1, HLA-DPB1, HLA-DQA1, HLA-DQA2, HLA-DQB1, HLA-DQB2, HLA-DRA, HLA-DRB1, HLA-DRB5, HLA-F, HLF, HMCN1, HMGA1, HOPX, HOXA10, HOXC8, HOXD1, HOXD9, HP, HPDL, HPGD, HPGDS, HSD17B6, HSF2BP, HTRA4, ICAM1, ICAM3, ICOS, IDO1, IFI44L, IGF2BP3, IGLL5, IGSF1, IGSF6, IKZF1, IL10RA, IL13RA2, IL16, IL1R1, IL20RB, IL21R, IL22RA2, IL2RA, IL2RG, IL33, IL37, IL5RA, IL7R, INHA, INMT, INPP5D, IPCEF1, IQGAP2, IRAG2, IRAK3, IRF4, IRF8, IRX1, IRX2, IRX6, ITGA4, ITGA8, ITGA9, ITGAL, ITGAM, ITGAX, ITGB2, ITIH5, ITK, ITLN1, ITM2A, IVL, JAML, JCHAIN, KCNA3, KCND2, KCNF1, KCNJ15, KCNJ5, KCNK5, KCNQ3, KIAA0319, KIF11, KIF14, KIF15, KIF18B, KIF20A, KIF23, KIF2C, KIF4A, KIFC1, KLHDC7A, KLHL31, KLHL6, KLK6, KLRB1, KNDC1, KREMEN2, KRT16, KRT6A, KRT81, LAIR1, LAMA2, LAMP3, LAPTM5, LAX1, LCP1, LCP2, LDLRAD4, LEFTY2, LGI3, LHFPL3, LILRA4, LILRB4, LMO3, LPL, LRFN4, LRP2, LRRC18, LRRC31, LRRC36, LRRK2, LRRN4, LSP1, LST1, LTB, LTF, LY6K, LY86, LYPD3, LYPD6, LYZ, MACROD2, MAD2L1, MALRD1, MAMDC2, MAP1LC3C, MARCO, MAST1, MCEMP1, MCM10, MEF2C, MELK, MFAP4, MGP, MMP13, MMP7, MNDA, MPEG1, MRC1, MS4A1, MS4A15, MS4A2, MS4A4A, MS4A4E, MS4A6A, MS4A7, MS4A8, MSR1, MTFR2, MUC21, MUC3A, MUCL3, MYBL2, MYBPC2, MYBPH, MYBPHL, MYCN, MYEOV, MYO1F, MYO1G, MZB1, NAPSA, NCAPG, NCAPH, NCF4, NCKAP1L, NDC80, NDNF, NEIL3, NEK2, NFAM1, NFIX, NIBAN1, NKX2-1, NLRP1, NLRP3, NMB, NME1-NME2, NMU, NPAS1, NPC2, NPTX1, NPW, NR0B2, NRGN, NTS, NUF2, NUGGC, NWD1, NXPH4, NYAP2, OGDHL, OGN, OIP5, OLFM1, OLFML3, OLR1, OR51E1, ORC1, ORC6, OSCAR, P2RX7, P2RY10, P2RY12, P2RY13, PARP15, PARPBP, PARVG, PAX5, PBK, PCLAF, PCP4L1, PEBP4, PFN2, PGC, PHYHD1, PI3, PIF1, PIGR, PIK3AP1, PIK3CG, PIK3R5, PIMREG, PKMYT1, PLA2G12B, PLA2G1B, PLA2G2A, PLA2G2D, PLA2G3, PLA2G4E, PLAAT4, PLAC1, PLD4, PLD5, PLEK, PLEKHS1, PLK1, PLXNC1, PNMA2, POLQ, POPDC3, POU2AF1, PPP1R16B, PPP1R1B, PPP2R2C, PRAM1, PRAME, PRAP1, PRC1, PRDM16, PRELP, PRG4, PRKCB, PRODH, PRR11, PRSS3, PSAT1, PTCRA, PTGDS, PTGER4, PTGFR, PTPN13, PTPN22, PTPRC, PTPRO, PVALB, PYHIN1, RAB3B, RAC3, RAD51, RAD51AP1, RAD54L, RASAL3, RASGRF1, RASGRP2, RASSF2, RCOR2, RCSD1, RDM1, RETN, RGS1, RGS18, RIC3, RIPOR2, RNASE1, RNASE6, RNF186, ROBO2, ROS1, RPL39L, RPS4Y1, RRAD, RRM2, RSPO2, RTN1, RTN4RL1, RUMY1, RUMY2, RUMY4, RXRG, S100B, S100P, SACK1D, SAMD9L, SAMHD1, SAMSN1, SAPCD2, SASH3, SAXO5, SCARA5, SCGB1A1, SCGB3A1, SCGB3A2, SCIMP, SCML2, SCML4, SCN1A, SCN2B, SCN7A, SCNN1B, SCTR, SCUBE2, SEC14L6, SELL, SELPLG, SERPINA1, SERPINB5, SERPIND1, SFRP5, SFTA2, SFTPA1, SFTPA2, SFTPB, SFTPC, SFTPD, SGO1, SGPP2, SH2D1A, SHE, SHISA2, SHISA3, SHROOM4, SIGLEC1, SIGLEC14, SIGLEC6, SIGLEC8, SIM2, SIT1, SKA1, SKA3, SLA, SLAMF1, SLAMF6, SLAMF7, SLAMF8, SLC15A1, SLC15A3, SLC18A2, SLC1A3, SLC1A7, SLC22A3, SLC22A31, SLC26A9, SLC28A3, SLC34A2, SLC46A2, SLC47A1, SLC4A4, SLC5A1, SLC5A8, SLC60A1, SLC6A20, SLC7A11, SLCO2B1, SLCO4C1, SLIT3, SMC1B, SMIM31, SMN2, SNTN, SNX20, SNX30, SOX15, SPARCL1, SPATA18, SPC24, SPC25, SPI1, SPIB, SPINK1, SPMIP8, SPN, SPP2, SPTB, SPTLC3, SRMS, SRXN1, ST3GAL5, ST8SIA4, STAC, STAP1, STC2, STING1, STK32A, STMND1, SUCNR1, SULT1C2, SUSD2, SYNDIG1L, SYNE1, SYNGR4, SYT13, TAGAP, TBC1D10C, TCF21, TCL1A, TEKT1, TENT5C, TESMIN, TESPA1, TFEC, TFF1, TFPI, THEMIS, TICRR, TIFAB, TIMD4, TLR10, TLR2, TLR4, TLR7, TLR8, TMEM100, TMEM119, TMEM163, TMEM236, TMEM52, TMEM63C, TMPRSS2, TNC, TNFRSF13B, TNFRSF17, TNFSF8, TNNI3, TNXB, TPSAB1, TPSB2, TPSD1, TPX2, TRAF3IP3, TRAT1, TREM2, TREML1, TRIM22, TRIP13, TROAP, TRPM8, TSACC, TTK, TUBB3, TXNIP, TYROBP, TYRP1, UBE2C, UBE2S, UBE2T, UCHL1, UCK2, UCN3, UHRF1, UPK2, VEGFD, VGF, VNN2, VSIG1, VSIG2, VSIG4, VWA3A, WAS, WDFY4, WDR38, WDR49, WFDC2, WIF1, XCR1, XKRX, XRCC2, YBX2, ZAP70, ZBBX, ZBP1, ZBTB16, ZEB2, ZNF385B, ZNF486, ZNF695, ZNF831, ZP3, ZYG11A
